Paper: PMC10941989
Gene lists read by software from the paper's tables and supplementary files (Rummagene). Names were converted to human gene symbols, whatever the organism studied; row order is not kept.

Column: dddt-18-747.nxml-Table_2-Nameb
Genes (7): AKT1, TNF, IL1B, TP53, VEGFA, IL6, CASP3

Column: dddt-18-747.nxml-Table_3-Compound
Genes (6): IL1B, CASP3, TP53, IL6, AKT1, TNF
